Gene lists read by software from the paper's tables and supplementary files (Rummagene). Names were converted to human gene symbols, whatever the organism studied; row order is not kept.

Genes (1323): APPL1, USP54, MMRN2, OTUB2, HIPK4, SOX12, CEP41, C10orf88, FOXA1, TMEM92, PRUNE1, MYO1G, NDUFAF7, BCAS2, MTHFD2L, PRPF39, IL1RN, DCK, STAG3, LYPD3, HOXB8, EHMT2, EDNRA, CACHD1, RNF148, ABHD15, SMARCD1, ZMYM4, CX3CL1, JOSD1, INPP5B, SLC39A14, FAM13C, TRIM39, C5orf34, EDNRB, PHF10, AURKB, MRI1, EHHADH, C15orf62, ZNF614, ADM5, CCDC125, MICU3, IST1, TDRD7, RAB21, IFT88, IQANK1, KLKB1, SSX2IP, DDX24, KIF5A, ADA, RIOX2, PAM16, MLLT11, MAGEH1, XRCC2, RCE1, RBKS, ZFAT, ZNF546, GAB3, ZNF772, ASB6, CD101, RASSF10, TESMIN, ANKMY2, CSGALNACT1, ZNF222, SNRPA1, CHM, KIF23, ISG20L2, MCM3, COL7A1, TADA2A, ZSWIM9, CENPF, RBMS1, TRPM6, COG2, GRPEL1, SIK2, TRMT10A, MAP3K13, FBF1, RGS12, SMPDL3B, INTS8, MTUS1, PGBD4, AZIN1, IFT27, ARID1A, ZNF143, GEMIN5, GABPB2, NCOA6, PDGFRA, CNN2, DUOX2, CLCN3, THADA, ENTPD2, TRABD2A, NBEAL1, MSANTD2, INPP5D, PRR7, CABYR, PUS7L, IZUMO1, ADNP, PAPPA, NRP2, UBE2T, BET1, RB1CC1, RAI1, ABCB6, DOLPP1, BMPR1B, TRIM47, TAF1, HCAR2, MASTL, GCNT1, BMP4, BBS10, SHROOM3, ACY1, SELENOK, NT5C3A, HIPK2, ZNF155, ZNF599, AOPEP, HMMR, RHOBTB2, BEX2, NOC3L, TRMT13, CARMIL2, JPH2, ARRDC4, ATP6V1E2, ETNK2, C20orf204, KIF11, BTG3, GEMIN4, GPR37L1, TACSTD2, RNF26, AGTR1, LIMD1, PMEPA1, MKS1, RNASEK, LRRIQ1, ZNF616, MRNIP, ZFHX4, ZNF750, HPSE, DRC11, RBM12, EYA4, RTL9, GPR161, CBR3, SMPDL3A, NAA25, TMEM154, PCMTD2, ITPRIPL1, PPARGC1A, ZNF438, TMEM63C, SDC4, ZNF229, PLEKHG2, SEC31B, TOPORS, WDR62, ZEB2, LARP4, RUFY1, HELB, ADAMTS1, IL36G, CNBD2, C18orf21, SH3BP4, BCDIN3D, PDE7A, CSF2, ZRANB2, KIF13B, PSKH1, PRMT6, POLR1F, B4GALT5, MON1B, PIAS4, POLI, SPATA7, AQP3, ZNF444, CLDN1, RANBP2, TADA1, ANO4, ZC3H7A, IL18R1, GSTCD, RC3H1, BIVM, CHST7, ICAM4, TRIP10, NFE2L2, CCNA1, LONRF1, C1orf50, FGFBP1, PKDCC, PAGR1, ZNF493, CKMT1A, CATSPERG, P4HA3, OTUD3, ZBTB20, DEPDC1, BMPR1A, FAM169A, A2ML1, BORCS5, CEL, BMI1, FGFR2, PPCDC, KIF2A, PTPN3, TRAM2, MAMSTR, EXOC2, ESPL1, EHD1, CFB, LPCAT2, ENOX2, FIP1L1, SAMD9, ST14, PNLDC1, GARRE1, GPR137C, FGL2, SUOX, CALB1, CCDC66, SLC25A37, CDH3, F2RL3, BCKDHB, ARHGAP22, PAG1, RAB27A, AGFG2, SRFBP1, MFNG, SYNGAP1, ARMC7, KRT15, WTAP, KYNU, ZNF525, WDR27, MYO7A, ELMOD2, RNF135, MID1IP1, BMP8B, HNRNPC, UCN2, GSTM3, KMT5C, NOL3, TUBA4A, STK17B, EOGT, SASH1, KBTBD4, F2RL1, PTPN23, DSCC1, LPAR2, SLC29A3, RNF43, ZNF510, RGMA, SSTR2, HIF1A, LRIG1, ADAMTS15, RPS4Y1, ERCC6L, YME1L1, FBXL8, CDCA3, PRICKLE1, EPHA1, POMK, ARHGAP23, MARVELD3, GPATCH3, NOXA1, YEATS2, CDKL5, SLC7A2, DLL1, TMEM203, IGF2BP3, PRIM1, SRRM5, NPAS2, CXCR5, CARD11, NFKB2, ZNF124, ERN1, MAGI3, BRIP1, TBC1D12, TEDC2, GPR173, DIABLO, ANKRD36C, IRAK3, POU2F2, LOC122526780, FGF7, SLC12A9, HAND1, KIFC1, TPPP3, BRAF, TRIM56, FAXDC2, NUP37, ABCA7, SLC1A3, MCC, CGAS, TMEM238, TATDN2, EDN2, FGF19, ICAM5, TNFRSF14, SLC25A28, SYNPO2L, SLC2A1, TNFAIP2, CREB3L4, TNRC18, ARHGEF4, EPN3, NIF3L1, ANK3, TSPAN1, FAN1, ZBTB1, VPS33A, SLC24A1, B4GALT4, PAFAH2, VWDE, CD34, EFNB1, S100A9, IFIT5, ADPRS, STARD10, SERPINA1, NTF3, MTERF2, BIRC2, SUV39H1, TRIM35, SARS2, CSF1, USP30, RAP2C, NEK1, ELF4, ZNF280C, FCER1G, GNL1, CDK18, C4orf33, GATM, EPB41L5, GGA3, SIRT3, ARHGEF40, MMP9, DMKN, ZNF184, SNX10, CHRM2, ZNF532, VPS36, CXXC1, PHACTR2, PHACTR3, KLHL3, DRC8, S100A8, B4GALT1, ZFR, MFSD6, TNRC6A, PLPP7, IRX3, STRA6, PPOX, FAM110C, TTC31, ZNF511, TRIM59, PCBD2, ELMO2, LYPD6B, HOXA5, DHX34, GPHN, GAB1, HOXA1, GAPDHS, KLK10, SYNRG, CHAF1B, CPM, ACOT11, SMIM13, ZHX2, MRM1, AMIGO2, OASL, H3-3B, CNOT10, RSPH3, CBLC, RORB, LYVE1, BTG2, ADSS1, IL1A, HNMT, TBC1D2, PDE7B, ELF3, POU5F1, IL4R, ELP4, SGPP2, ZNF324, TBCEL, MAPK15, ANKRD33B, CCL4, TNFAIP8, PMS1, TOB2, SUSD6, RO60, ACTN2, FIBIN, ZBTB9, RIGI, KIF16B, ATF7IP, SLC31A2, PIM3, KREMEN2, ERMAP, AMOT, FCHO2, KIAA1586, CHGB, LZTS2, PDE4B, ITGB7, XRCC3, MRGPRX3, QRICH2, PLA2G4F, KSR1, GGT6, TMEM187, HECW1, SELE, CARD10, NALF2, CILP2, RNF214, PTX3, RNF216, HDAC6, SULF2, ZNF253, PDCD2L, CEP95, SRSF12, KANSL1L, ZNF462, CXCL10, SACK1H, VIRMA, HHEX, N4BP3, NAP1L5, ISOC1, TXNDC9, CEP131, ZNF433, PRCD, CCDC177, NCAPH, TRPV3, ATP10A, CD72, KIF20A, ANGEL1, AHR, COXFA4L3, PCNX4, ZBED5, FAM50B, FHIP2A, RBL1, ABCG2, GBP3, WIPF1, ADAT1, XYLB, FNDC11, HECW2, EFL1, ELOVL7, ZNF740, GPRIN1, PLEKHA7, NHSL2, BRD8, YBX3, CIAO3, NTN1, OMA1, LAX1, ATAD5, BICRAL, KCNN1, NLRX1, CFLAR, EIF2AK2, RALGDS, ABCC10, DUSP1, RRS1, HES4, MEIS1, LSR, PPP1R9B, POMGNT2, STMN4, NCAN, H2AX, E2F2, CIRBP, CHST8, WNT1, METTL14, FNDC3A, MELK, TUBB2B, TRIM68, IFNGR2, EGLN1, HJURP, DISP1, SENP7, ATF5, CD58, RMND5A, IL32, ZNF517, EXOC6, GDF9, AGGF1, GPATCH1, C2CD4A, AURKA, DNAL4, FBXW8, RSPO3, TBC1D13, HEY2, YEATS4, JUNB, TCHH, CDKN1A, ADARB1, CTSS, ZNF148, C3, KCNS3, POU3F1, TTC22, DIXDC1, XRCC4, GPSM1, TONSL, ACHE, SLC46A1, PTPDC1, SLC6A11, THAP3, FSTL3, CCDC8, GNG4, SEC16A, TMEM140, ZFP36L1, PPP3CC, HLA-DQB1, TIGD7, SALL4, PPP1R13B, NECAB3, SERPINB5, LDAF1, OR2A7, CRB3, EFHD2, SACK1A, COL4A5, ZCCHC12, GPR4, APBB3, PITPNC1, TMEM39A, PDLIM4, ADAM19, ZNF606, SLC9A7, CWH43, CDPF1, RABL2A, HEATR3, IL33R, MTFMT, RNASET2, GCKR, PHLDB2, BATF2, KIF21B, PHF1, CCL5, CC2D1B, EVA1A, RHCG, CDKN1B, TIGD3, RFC4, TMEM40, SYT12, SDCBP, DENND4A, SIX4, HSD17B2, DUS2, CFAP210, CASP10, FOSL2, EZH2, SH2D5, PCGF6, LIG3, GLIS2, TLCD1, HACE1, MSH2, ZMIZ1, HOXB2, TMEM63A, CCDC127, SCAF11, FICD, PHLDB3, ZBTB47, GCNT4, CALHM2, PLCE1, RELCH, LYSMD4, IL1R2, PBDC1, IL18, GALNT15, ZFHX3, CD164L2, CAPS, ZBTB38, MTCL1, MPP1, CXCL6, EDA2R, NRARP, TK2, RPGRIP1L, RFX2, LOC124900286, NLRP1, SLC30A6, MICAL3, PHLDA1, HOXA2, ZFP82, TMEM102, BTN3A3, CISD1, LAMP3, GORAB, ARHGAP6, OTUD4, IFNAR2, PDCD1LG2, SENP5, SOCS2, RANBP17, EGLN3, GABPB1, HKDC1, RELL1, AMPD3, LYPD1, SLC2A6, BDH1, PRMT9, SLC2A11, DIPK1A, SHROOM4, MAD2L1, SMPD2, ARFGEF3, ZNF487, TRAPPC6B, KRTCAP3, NFIB, BOLA1, HAS2, PIM1, SPEN, NCCRP1, CREB3L2, SPAG1, FUT2, MSANTD3, PLEKHM3, IL36R, ZNF25, LARGE2, SLC12A7, GJB2, EIF4ENIF1, TRAPPC2, SPRR2D, WNT10A, CRTC2, NDRG4, EGLN2, EIF1B, MYH15, CISH, HCST, P2RY11, ACTC1, KRT75, SPRED3, TASOR, RASSF9, MGA, IL6, CYGB, SLC52A3, FYN, KCMF1, DLX3, TFEB, PTPRN, CYP2S1, ZNF41, WBP11, SMIM47, SERAC1, SNAP25, NEXN, ADAP1, SMC2, TIFA, CGA, TRAPPC11, C9orf72, RFC3, LETM2, PBK, TNFSF14, DHX32, YES1, NCOA7, FBXO41, IDE, RNF145, RGMB, CHN1, PTGES, SERPINA3, IGSF3, HSPB3, ORC3, GNA15, FOXP1, PPP1R2, SERPINB3, MCAM, DHX57, ERCC4, IL1B, STAR, LIN9, FBXW10B, GJB3, CENPQ, RAB3IP, PRICKLE2, CCDC78, LZTS1, CCDC120, DCAKD, PHETA2, ERI2, PDZD8, ZNF670, ANGPT2, EXD3, LDHA, ERCC6L2, UQCC6, SLC2A10, ARL14, FNDC4, CEP57, MSS51, SIRAL2, SNN, B4GALT3, ERFE, SPATA2, PCED1B, PIGL, CASD1, BTAF1, KNSTRN, PDCL, NPR1, PSRC1, LOC400499, ENTPD5, RMND5B, CSRP2, H2BC26, C2orf68, SPRY1, NAB1, ZC3HC1, SASS6, IGIP, RAB11FIP4, WSB1, GON7, NGF, PDK1, L3MBTL1, BCORL1, DAPP1, TRMT2A, ZNF135, KATNIP, DENND6A, PSMG1, TNFRSF18, ATG9B, S100A3, KIF2C, GK, FAM168A, PARP10, RELB, DOCK8, MAPKBP1, DNMT1, SMC3, NUDCD1, ZNRF3, TNIP2, NSD1, NSUN6, MOGS, MAF, SLC9B2, IFT140, SDR16C5, GLB1L3, SLC22A4, DRC4, POLR1H, ZFP14, KRT16, AFF4, DISC1, ZNF449, LATS2, GCA, ARHGAP27, CAND2, CPNE9, KBTBD7, SPTBN2, RALGAPA1, ABHD10, TNF, KRT34, ICOSLG, MECOM, PDE4A, EYA2, FLRT2, RIPK4, SPINT1, ZCCHC17, MCM2, HDAC7, OXLD1, ACER2, ID2, SFR1, KANK1, CEBPA, STARD13, BLOC1S5, UBR2, STAT5A, GINS2, CLTCL1, PAQR7, METAP1D, IL23A, EFR3A, AFAP1L2, HSPE1, NR3C1, ALDH1A3, MAP3K1, ZNF121, DEF6, ACSF3, DAGLA, PLAU, TBX1, SHISAL1, LDLRAD3, DGKD, ITGB2, SH2D2A, EHF, RBBP8, SPRR2A, F2RL2, DUSP16, KIZ, TTC39B, ZDHHC18, SOCS6, EAF2, TRIM16, TRIM69, SETD9, BACC1, HSD11B1, PATJ, GPR3, SLC43A3, WDR70, NINJ1, RHBDF1, SLC7A8, CXCL17, IFT54, NR2C1, ATOH8, CHAMP1, LONP2, IL27RA, WDR33, SHOX2, OSBPL7, SLC35A5, MED18, IKZF2, UBE2C, NOS1, PASK, TBC1D10A, METRNL, SH3PXD2B, NNT, TMEM79, PCED1A, WDHD1, CCDC107, SPAG4, NECTIN3, IRF7, SFN, UBE2D3, ZNF736, UBN2, EPHA2, ELFN2, LRFN4, ZSWIM1, TSHZ1, ZNF528, FZR1, C11orf86, DIS3L2, SEMA6C, CHD2, AGO2, LCN2, CDC42EP3, CYLD, BIK, CYP26B1, RUFY2, CALM1, CEBPD, SRGN, KIF14, UNC119B, CDK19, LARP6, RECQL5, C2CD2, DCAF15, ACKR3, GBGT1, RHOH, CARMIL1, CC2D1A, SAA1, GHR, ZNF668, ZNG1B, C1orf116, GOLPH3L, BDKRB1, PALMD, EPG5, CDCA8, PLK5, KIAA1217, UBFD1, C1QTNF1, UNKL, RUMY2, CHD7, KRT80, ZNF251, RNFT2, NDUFV3, S1PR3, RAVER1, HERC2, DSP, DDIT4, CNOT6, GCH1, MCM5, LRP11, ZBTB7B, BEND3, TMEM184C, APC, LY6K, SLC17A7, PLXNB3, HS3ST1, PANK1, DCAF7, CABIN1, ALKBH2, SH3BGRL2, ARFGAP1, C6orf132, ZDHHC9, DPY19L4, DHRS2, TNFRSF10B, USP19, MALL, ZNF514, PDE3A, MRE11, AKAP11, ANO8, PRKD1, RBM47, PLK1, DMRT2, TLNRD1, CDCA4, GAS1, CA2, ZNF367, SAXO5, C18orf54, OTULINL, HOOK1, EML4, ARHGEF16, UAP1L1, GLRX, TIGD5, NUDT6, FBXL18, TCF21, PBX4, IQSEC1, SLFN13, TMOD2, NEK3, SLC68A1, LRRC61, BDP1, TNFRSF9, METTL13, MMP12, AUTS2, PRKCH, ITGAM, DHX35, SCYL3, SLC30A7, CNKSR3, ASH2L, NKPD1, TDP1, SECISBP2L, GBP2, ITPRID2, OIP5, NOLC1, IPPK, AMN, TNIP1, FXYD3, MYBL1, CROT, EPS8L1, PIP4K2B, NSD2, SZT2, CLPX, KIAA0513, MATCAP1, H2BC8, WDR91, S100P, IRF6, DHODH, SACM1L, DHRS11, POR, LRRC20, SPC24, TFB1M, RASGRP3, SACK1D, ERBB3, FANCC, MTERF3, E2F5, BTN2A1, POU2F3, EPB41L4A, WWC1, REPS2, BCL2A1, PRRC1, CBX2, NFKB1, RIOK1, NDP, COX15, NUF2, TJP2, SLPI, ATP2B1, NNMT, LY6G6C, EGFLAM, RNF213, MT1F, XBP1, CREM, TRPT1, COL22A1, TRIM6, ANKMY1, ATP8B1, ZSWIM3, SERPINE2, LRRTM2, PRMT8, MAPK8, PIBF1, GTPBP3, BMP8A, CHSY1, NMB, IL4I1, ESM1, SYNM, ZXDC, EMP2, PKP1, TRMT5, CEP135, MPP3, SPRR1B, NUBPL, ARHGEF35, ALDH6A1, DNER, PLA2G4A, ZNF354C, TWIST1, NYAP1, SYAP1, MFHAS1, MT1G, TRAF1, SLFN11, MAP2K7, PRSS53, LRRC45, ZNF524, CABLES1, TAF1C, TRIM72, LYN, MRPS24, ENC1, SH3BP5, RBMS2, IL17RD, IFI44, RALGAPA2, CCK, ST3GAL4, TAP1, STIM2, GPN1, LIMS1, ZNF141, ALOXE3, RUNX3, ZNF620, CCN1, ZNF766, OGFOD2, RIPK3, ZNF346, CARD6, AMOTL2, RAD18, JRKL, NSUN4, ARF6, SULT2B1, CDCA2, SHANK2, SRA1, ICAM1, ZNF718, GIN1, ARIH1, DSG3, PHF3, TRMT1L, EIF1, AJUBA, ALAS1, CRYBA2
Column: jciinsight-8-154719-s048.xlsx-1599_DEG_at_t_3h_in_NHLF_CC-Unnamed_2
Caption: Supplemental table 1

Genes (2384): HPSE, ZNF566, CDCA7, ASF1B, LRRC1, MMS19, ID2, MRPS14, ACTG1, FLNC, TCF19, ZNF490, TRPA1, IL23A, CDC37L1, GOLGA8A, C9orf72, NFIL3, C1orf116, KRT6C, PRKAB2, IER5, LASP1, BST1, TRAF2, MARCHF9, RGS2, TFAP2C, NARF, KDM2B, S100A8, TRIM29, MXD1, PRKCA, KIAA1328, EEF2, FURIN, APBA3, DDAH2, IFI27, FOCAD, ADGRA3, KIF16B, ATP2A3, PHYHD1, NENF, CA9, ZNF669, INTS6L, AHCTF1, SLC25A16, RPL3, STAT4, HMMR, RAP1GDS1, ITPR3, WNT7A, ZNG1B, CASP1, ZNF81, PAN2, KMT2A, ZNF462, HK2, AK5, CAP2, TMEM138, FUT2, QDPR, FIBIN, FCER1G, OTOF, TPGS2, SGMS2, MAP3K6, DUOX2, IQCN, PPP1R9A, MRGPRX3, HLA-DQB1, MOCS3, TMEM184C, TPPP, TLR3, ELMO3, ANOS1, KSR1, CCDC157, ACTB, ADCY9, ESRP2, PKMYT1, PRICKLE1, UBE2O, GUK1, DSP, MACROD2, ZNF546, MIPOL1, HELB, PHTF2, CDK5, EVPL, SACK1F, TMEM140, PARVA, MPP4, FOXC1, TIMP1, MAB21L1, ARPC1A, MSX2, LNP1, ALDOC, ATP1B3, CDK15, AP1S3, HCAR2, SNAI1, KRT80, HK1, HDAC4, NFIX, FMO4, PLEKHF1, NRARP, PI4KA, MRPS24, PACS2, SIX2, PEBP1, PERP, GINS4, MISP, ASAH2B, CDC6, SLC25A4, SLC45A3, CUL4B, PILRB, LZTS2, RGS7, CNIH2, ZNF195, EPHA1, ETV5, CHD2, RAB25, BBS9, DCTN3, MAP9, HYI, KIF1C, PDLIM2, NTN1, TNFSF12, MCM6, PHLDB1, TMEM60, TEX9, SLC22A4, PXDN, MAP3K1, MACROH2A2, ATL1, ESCO2, PCLAF, RPRD2, EFNA5, KIF24, SYNJ1, DGKZ, HHIPL1, GPSM1, HIP1, PLEKHG1, RPS4Y1, VSTM2L, SLC25A15, LRATD2, GJB6, SH3BP5, PTPRN, SLC15A4, ADRA2B, TCF4, OSBPL1A, PPP2R1B, TSGA10, GFUS, KLHL24, EFNA2, TAF8, SPTSSA, ZFY, DZANK1, MGST3, BLVRB, TRIM13, ARHGEF40, AKR1B1, ZC3H11D, NOD2, ERCC6L, SMYD3, NSD1, HAUS4, CAMK2D, A2ML1, TMPRSS11E, PTAFR, CACTIN, OCEL1, MTRR, ZC3H12A, MAPRE2, SHC2, ACVR2A, RASSF7, CHMP3, SH2D3A, CHDH, SCARF2, CMTM3, OST4, PKN1, MOB3B, TMPO, RPL12, CRIP2, SEPTIN8, DMBT1, SERAC1, GPRC5A, TMEM45A, FRZB, ANKH, SLC25A51, IL27RA, BMP8B, PSTPIP2, TNFAIP8, PLCD1, PLAT, TNFRSF10D, PKP4, FBXL20, IAH1, KANSL1L, IL36G, TOX, UBOX5, KDM5C, RGMA, WNT5A, KDM5B, ARSJ, RRAD, SAMD12, YWHAH, PHF10, TOP6BL, PECR, SOX7, MAL2, NICOL1, SEZ6L2, MED18, CSTB, ATP7B, GLTP, PITPNM2, SERINC2, ADGRL2, FLNA, NBEAL2, RORB, FBRS, BCL7C, MYOF, GPR39, SAMD15, OR2A7, FUCA2, CIDEA, ABCC9, CD55, EMSY, CCL4, MORN2, SMPDL3B, SORBS3, ITGA4, MCUB, SDCCAG8, EPPK1, GDPD5, IGF1R, ANO4, ZSWIM5, H2BC6, BTN2A2, DUSP3, ISM1, KRT6A, EXOC6, PLA2G15, SLC2A12, VNN1, GPC2, DGCR6L, IFNLR1, AGBL5, CUX2, PRSS23, PRKCZ, FAM227A, SMG7, LHFPL2, BLCAP, CIB2, SHISA4, ZDHHC23, MNS1, INO80D, ARSD, VAT1, VSNL1, FAM149A, LYRM9, MAOB, KRT81, NPR3, CFAP418, TGM1, SENP1, PTPA, GPANK1, ANKRD55, CMBL, FZD10, RBM15, GPAA1, PRSS12, FANCC, NPNT, ESD, COMMD1, NBPF3, CHST7, P2RY11, FAM110B, ELL2, PRUNE2, SORBS2, INTS2, CLN8, COPZ2, MPP7, IGF2BP3, PMS2, TMEM131L, SCN1B, MYBL2, UHRF1, IFT52, TPD52L1, PRR16, ITGB4, ASNS, PDHB, GPR176, PTPDC1, PREPL, MALL, ZNF585A, SH3BGRL3, ZNF367, RPS6KA4, MFNG, SARS2, BIRC2, SLC22A15, F2RL2, RARS2, PPA1, NEBL, SAMD5, TANK, DNAH17, KRT14, PPP2R3A, SPX, CD40, RALGPS1, ARSG, NME2, ZNF260, TRPV3, IL1RN, N4BP2L1, OIP5, STK38L, STAR, MAML2, EEF1A1, RERG, PIGA, TRAK2, TXNRD1, IFNGR1, UBALD1, CAPS, MYOCD, FRMD8, SAXO3, KCNMA1, LIPG, TYW2, MYOZ2, GALM, FMN1, RBKS, LMOD3, SH3D19, TAP1, IGF2BP1, RASD2, SLC2A13, PXN, PRKCH, LPP, ARIH1, MAFK, ZNF726, MR1, TARS1, PTPN1, PRELID3A, ZNF558, ZNF587, ENKD1, SLC9A8, TLE3, B4GALNT1, CARD6, ARHGAP32, TRIM39, SEMA3E, PPIP5K1, ALDH16A1, BBS12, CENPT, ZNF654, UBASH3B, RHOD, URI1, B4GALT4, MAPK11, PTPRF, TXNRD2, DISC1, GINS3, CYP4V2, LST1, RAB7B, PDGFB, GPATCH2, SPAG16, KRTCAP3, PAIP2B, SCO2, COMMD3, UBAP1, TMEM132A, NDUFS6, TMEM178B, DCAKD, CREBL2, FZD5, GPSM3, BOK, TRMT9B, C1GALT1C1, DTNA, AHNAK, JCHAIN, SCEL, PLEKHG4, USP48, CDIN1, VCAN, SYK, GNG4, RADX, SALL1, HIF3A, YY1AP1, TNFRSF18, BIVM, ZNF93, NAA38, ASAP3, SRGN, GMEB1, PIN1, COLGALT2, LAMB3, DNASE1, PRKCQ, ABI2, ATPAF2, RAD51AP1, PLK2, TSPAN17, ZDHHC7, MGAT2, CPA6, RASSF4, ZNF770, STRA6, SKA2, MMP24OS, HNRNPA1, CEP97, TMT1B, ADAP1, CAPN2, ZFP36L2, SSTR2, PTK6, EPS8L2, ACE, GPR84, USP32, FAM107B, IDNK, BTN2A1, TTF2, FAS, MED13, ABHD17B, VMA12, GSTA4, ZNRF1, SNX6, UNC13A, SPRR2A, ALDH1A3, BTG1, RO60, SDE2, TRMT44, WDR27, PHC2, LY6E, TMC6, CENPM, NDUFS4, HDAC8, DTNB, TRIM6, TNFAIP6, ARHGAP18, AK4, POC1A, TMBIM1, MDFI, NOSTRIN, PLEK2, PPAN, SRPRB, OSCP1, UNKL, OSBPL5, SACK1B, ATP2B4, FSCN1, ANKRD24, MSH2, NDUFA3, CREG2, DCBLD1, CACFD1, HCFC1R1, TLE5, IFFO2, ANXA1, AXIN2, NPIPA1, DSG3, FLVCR1, TRIM59, NOG, SSBP4, MKNK2, ZSCAN32, SEC23B, FAM117B, SIGLEC15, TMEM205, EHD1, NRXN2, CLDN11, ALDH2, C1QL1, C17orf113, NEK6, CUX1, TBX5, FOXA1, EFNA3, CDKN2A, CCL2, MXI1, ME3, CTSA, IQGAP1, EIF3L, LRMDA, PCDH12, SLC25A3, RAD23B, VPS16, ZBED11, SLC26A6, EYA4, IZUMO1, TAOK3, SLC9A7, ZNF778, GLA, ZBED2, ARID3A, VAMP5, BEX2, SLC16A7, ASPA, S100A2, SAT1, CREB3L2, RUBCN, CCDC50, RPL22L1, ZNF14, NUBPL, ELOVL2, HS3ST3A1, EAF1, ZNF707, RNF38, N4BP3, TMC8, ADAMTSL5, ZBTB39, TPRG1, TCEAL3, CTSC, EFHD1, ICAM4, HAUS5, CCDC167, FAAH, CRAMP1, SLC6A13, PPM1M, PSORS1C1, RRAS2, LRRC2, MRTFA, LCE3D, FAM131C, NDNF, DNAJC1, MCAM, SNCB, SHC4, PPP1R7, PTPRJ, FAM180A, SRCIN1, B3GAT1, LRP10, C1orf115, GJA3, WDR62, ZBTB21, MAMSTR, TBC1D23, MICU1, ZNF814, G6PD, TUBB4B, MET, NRCAM, CDH13, RGCC, NAGA, DES, LGALS3, NLRP10, HYAL3, HIC1, BMP1, SMC4, CDK5R1, TRAK1, ADGRE2, LY96, TM6SF1, KIF18A, PMF1, EPHA2, TMEM106A, OTUD7B, SMAD1, FAM110C, GABPB1, VPS29, SLC66A3, MYO10, CFAP69, CD151, NUCB1, SS18L1, CDCA8, RPL7A, LIPA, GDF7, COL17A1, IL1R1, GAS1, HS6ST2, HAND1, ZSCAN20, MCC, MRPL32, MYCBP, ZBTB40, SLC29A1, MELK, SLC35F5, ZNF484, GNAT1, COL16A1, SKP2, CYFIP1, POLR2L, MVP, CCDC59, PSG4, RNASET2, MRPL2, SERPINB7, HARBI1, NALF2, ST3GAL4, GK, UNC13D, ADGRD1, CEP128, LCLAT1, AXL, ETV3, TMEM223, PPIL6, YWHAQ, GRPEL1, SCFD2, HIVEP2, TCEAL8, NXT2, ITPR2, PCCB, P2RY2, SH3RF2, CAPRIN2, MKX, RBM47, ZDHHC9, HMCN1, JMY, FANCD2, RMI2, ZNF92, ARL14, PRTFDC1, TYRP1, PMEPA1, ITGA1, CDYL, DPYD, S1PR3, PDPN, S100P, METTL25B, KCNQ5, IL17RE, CDT1, USP25, CDCA7L, MYOM2, CBLC, SLC68A1, BCORL1, ZKSCAN2, SYNC, RMDN2, TAB2, CEP95, HPS1, ARL5B, DENND2D, CEP76, IL4I1, GPR108, HOXB8, SIK3, GPN3, GCA, DBI, LIMCH1, EZR, EEIG1, PISD, PCDHGB6, HELQ, KLHL11, DGKD, IFI6, KDM5D, KHDRBS3, TMEM14A, PPP3CC, EHF, SH3RF3, FANCA, CDHR3, ATP2B1, NCKIPSD, ZWINT, BCL11A, ACAN, AGTRAP, LIMD2, CDK6, GRIK5, ARL13B, SLC18B1, DPP4, ASB8, LHX5, CARM1, ARHGAP21, ARHGAP24, ZC3H6, ADAMTS12, BRWD3, AP3S1, GPSM2, TREM1, RNF125, P2RX4, PRRX2, RNF113A, TEX29, SSH1, CLIC6, VEZT, CHN1, FHDC1, MX1, RAD18, TCFL5, CRAT, PRG4, RAC3, ACSS1, NTAN1, EML6, NECTIN1, ADGRG3, MYL6, EIF2AK4, EDNRB, CERCAM, ZFP30, NSF, ZKSCAN4, ABLIM1, WTAP, LIG1, EVA1A, IFT70A, ADAMTSL3, RWDD2A, CD34, HCST, RUNX1T1, ACAT1, TREM2, CCDC177, FHL2, MYO5C, KCNE4, TRPV2, FADS3, EPB41L4B, VWA7, CYP26B1, HNRNPA3, PUS7, TRIM52, CAMSAP3, RAB42, EGLN1, SKA3, SHOX2, ARHGAP23, USP9Y, SMCO4, GNAZ, REXO5, ZNF575, VEGFB, SLC2A6, ABHD4, ZBTB10, VPS41, SFN, CREM, CYP27C1, SLAMF9, FYN, TUBA4A, LOC102724159, ATAD2B, TCP11L2, CLIP4, NTF4, EPDR1, ZSWIM4, ERI1, GNAL, SEPTIN11, CTSH, TSPAN2, CASP10, HCAR1, TRABD2B, TRPS1, KCNJ14, UCHL1, SLC27A3, PTPRR, SPINK5, TMEM229B, DOCK2, OGFOD3, GLMP, EEPD1, ADD1, CSTA, CBLB, PLGRKT, ASB7, HMGN2, SPRR1B, MTHFR, ATXN10, ZNF830, CELF2, RIPK4, PTPRD, RPL22, NAMPT, CLEC2D, DTX2, TMEM44, ZNF747, C18orf54, PLD1, ANXA11, MIA2, BNC1, ARL2, PRKAA2, AMPH, AZU1, GNG11, RFC3, NEFL, TMEM26, NMI, MTCL1, POMGNT2, DNAL1, SLC1A7, GAL3ST4, MOCOS, FLRT2, DDX3Y, VOPP1, PDE7B, NT5DC3, PILRA, EFCAB12, SPON2, WDR73, RNFT1, ALAS1, FHL3, DEXI, MCPH1, DSC2, BANP, FCGRT, NMT2, KAT2B, HERC6, NOTCH4, EXD2, EIF4G2, IMMP2L, SLC7A14, CD4, SMAGP, KCNJ15, ABHD12, BMP8A, PEAR1, GYS1, SLC25A37, DMKN, CLK4, KDM2A, NFKBID, SFT2D1, NTN4, HAPLN3, MFAP5, IL12RB2, GUCY1A1, SPINT1, GMPR, C9orf40, PGLS, KIT, DRC11, ZNF182, DNALI1, CCKAR, ULK2, PLXNB3, PNRC1, TBCD, GPAT2, TRAF3IP3, APH1B, RAVER2, CCK, PRR5L, ZBTB1, CALCOCO2, MAML3, ZBTB6, FIZ1, GYG1, COMMD6, SELENOW, AGTR1, DPF3, PPM1H, UFSP1, C1QTNF1, GDPD1, CBR4, DTD1, AGPAT4, TUBB6, ADAM28, C19orf33, TEAD3, TNS4, CTSS, TIFA, NEIL1, CYP2S1, PIGW, CNNM2, ZNF202, NRGN, ARK2N, CIPC, NEXN, FGF19, MSC, CENPL, LRRC4B, C8orf58, TRAM1, ISL1, MORC4, CRISPLD1, NECTIN4, ANKRD40, RNF43, FKBP8, YWHAZ, AIG1, LAD1, FAM111B, SPOCK1, TRAPPC14, YAF2, CDC42, FOXO3, ENTPD3, SLAMF7, KRT6B, NRP2, WBP1L, CPQ, ST6GALNAC1, NBEAL1, RHNO1, CRYZ, SMAD7, MINDY2, PKIA, RAPH1, GBP6, STK39, ANXA4, ENC1, PSMG4, FCHSD1, PFN2, ANO10, POLE4, C2CD5, COL5A2, RAB15, TNS1, PNP, NR1D2, CCN3, GPR146, LYPD6, ALG14, C20orf204, DAPK1, STXBP6, NBN, CDYL2, RNF2, PDLIM7, IL1R2, RBL1, MTMR3, CSPG4, GPR87, PIGX, PRKG2, MFAP3, SLC12A2, SHPRH, ZBTB34, KRT18, DSG2, LAMC2, IL6R, KDM3A, CACHD1, ADCK2, RUNX3, ZNF461, NECTIN3, PKP3, HOXA2, PRRG2, MTHFD2L, MAN1A1, CAST, STK24, TRAM2, CFAP46, TLN2, IRGQ, GALNT6, XIRP2, PPME1, RAI2, SLC39A1, PCMT1, TRIM58, FABP4, TRMT2B, GCNA, COG5, CD24, TNIP1, RNF122, PPCDC, CFAP298, ALG3, ATG4D, SERPINB8, KDM7A, PKD1L2, FSBP, AOC3, TBC1D10A, DIPK1A, UBE2T, RTN3, PXMP4, SELENOH, SULF2, MND1, MAST2, NEIL3, CSGALNACT1, CCDC18, ALYREF, RWDD1, KLK6, CADM4, SHCBP1, ZSCAN31, NCAPH, SYNGAP1, HELZ2, CD9, GCKR, LGMN, PXYLP1, PLA2G6, RGS10, RNF223, ITGB6, PLEKHA4, GSDMC, GJB3, CRADD, RIPOR3, GJB2, SIAH1, PTPRQ, SEPTIN5, SESN1, AHNAK2, SLC2A4RG, MAP3K4, TMEM253, CDCA5, HSD3B7, ALDH8A1, NIBAN2, CBLL1, SPRR2E, GJC2, CCDC57, ARHGAP31, OSBPL9, SIPA1L1, TINCR, GORAB, RILPL2, LIPC, RAD54L, DHX36, SPRY1, PCOLCE2, WNT1, RRN3, SMARCD3, KIF13A, CENPH, CREB5, TENT5C, UPRT, BAZ1A, TSHZ2, IFNAR2, ZFPM2, AGPS, DPH6, SLC46A1, CDADC1, MLLT11, ZNF816, ENGASE, FBXO44, MXRA8, CCDC3, DSE, SLCO2A1, ASB5, BICC1, POLG2, LPAR2, PLXNA1, GALNT3, PRSS8, MMP25, ERBB2, HSPB1, ALKBH1, RNF13, GRIA3, PRIM2, C5AR1, SEMA5B, WWC1, KITLG, RAB3IL1, TSPO, KRT17, SIL1, MEIS1, DHFR, TBC1D22B, FOXP1, GRB14, KANSL3, SPOCD1, NCALD, TSC22D2, NMB, RIGI, BAG2, GAMT, AFAP1L2, OVGP1, DMTN, C10orf95, PKP1, JAZF1, POLR3E, TSKU, MMP12, TMEM92, HABP4, LRCH2, GNA15, VEGFA, HIC2, MTMR1, AKT2, GDPGP1, GAS2L3, HCK, SHB, SERPINB5, IQCC, STMN4, ATXN2, DHX58, KRT15, ERLIN2, LCN2, FOXD1, CKS2, SLC39A14, PGAP3, PAFAH1B3, C7orf57, PLAGL2, RAB38, TCAIM, ADAMTS4, CBFA2T3, SPEN, CUEDC1, ROS1, SH2D6, AVPI1, PPP1R10, SAXO5, TGFBR3, SLC22A23, RAD51, DERA, MDK, CYB5R2, SECTM1, VCPKMT, SEPTIN9, SLC8A1, ABTB3, CXXC5, ELFN2, TNFRSF10B, LRRC61, ZNF217, SVBP, RAI14, LAMA2, TG, MGLL, CLP1, TNFRSF25, MCM5, NEK3, LGALS7, ZNF335, ITGAV, MANEA, SULT2B1, GAB3, TGFB1, ITPRIPL1, CILP2, SLC44A1, DRD1, FAHD2B, CARD10, RASD1, GPER1, RGS16, PDE4B, SINHCAF, MGMT, ZNF875, MAGT1, SH3TC1, OAS2, E2F7, ZNF585B, HADHA, PCBD2, NFATC1, ZNRF3, TSPAN15, ETV6, OPTN, SCN9A, KIF15, SLC25A1, LIMS1, SHANK1, ATG2A, SOCS4, ATP6V1G1, RMND5A, ELN, IGDCC4, AMOT, TET2, ZIK1, FAM13C, ST6GALNAC3, WDR91, IGFBP4, ARL2BP, NR3C1, DLL1, HEXB, SLC48A1, RAPGEF5, ATP6V0E2, THBS3, RTL3, LLGL2, CCAR1, ACAP3, XAF1, MFSD6, MEIS2, SEMA4F, ADA, CAPN1, PPFIA3, UBQLN4, QRICH2, RHOC, ARHGEF10L, IRF9, ZCCHC10, POPDC3, ZNF383, IGFBP2, CEP19, GPX2, ATPAF1, CARD11, BPHL, TOGARAM1, TGFB1I1, SACK1H, WNT5B, PLAGL1, CDCA2, SLC38A4, SLC44A2, DTX4, GRIN2A, CD72, RNF215, PTPN21, DLGAP1, DYNC2I2, ZHX2, ZBTB38, RSAD2, INAVA, GCNT2, GSTK1, GARRE1, ZSWIM1, POLR2A, LSR, MACC1, CLIC1, ESRP1, TMED8, CDH3, RAMP1, DAGLA, CELSR3, NAP1L4, KLHL41, PLEKHA6, TIRAP, LRP12, PLPPR3, AQP1, THAP3, KCNN1, ANKZF1, PHF19, ZNF614, CXCR5, FBXO32, LOC400499, FGF5, RASSF10, CYSTM1, PSPN, TESMIN, DUT, SETD9, ARRB1, ADAMTS5, CHI3L2, SAMHD1, TOPORS, ZNF185, CYP24A1, DUOX1, BEND6, AJUBA, CDC42EP5, CILK1, MEDAG, KIF13B, CEBPD, HES2, GNAI1, NFU1, PLOD2, CCM2, ZBTB33, TRIM35, ADAMTS7, SLC16A3, CORIN, GDF15, TRIP13, ZKSCAN5, TYW5, ALDH3B2, PRRT3, AP2B1, CCDC85B, LRRN4, ZFP42, CRYL1, PLP2, PLEKHB1, ZNF385D, COQ8A, VWA1, POPDC2, ANAPC15, EMP1, PCDHAC1, CABLES1, SKA1, VAV1, ZNF785, SRSF12, ROBO1, ZUP1, IRX3, NYAP1, SNRPA, TPCN1, SPRR2D, ZNF276, PC, RPA3, HEBP1, MTF1, ZNF703, ASPN, SIK2, LMLN, BCKDHB, LRRC20, TRAPPC2, RHBDL1, CFL1, CFLAR, BACC1, SUV39H1, NETO2, BEST1, TTC28, ROR1, POGLUT1, GINS2, GRB10, ITGB3, HADH, MIF4GD, ENPP2, RBM43, TFPI, POU2AF3, GPR4, CLYBL, SYNE3, PAG1, BLNK, GPBP1, TMEM14B, ISG20L2, TPD52, PCSK6, KIAA0513, TGIF1, RPS3, S100A10, PLS3, NUDT8, TNFAIP2, BCAT2, IL1B, SPON1, INPP1, FBXO27, RBM19, CTSL, ZNF780B, HMGA1, MTARC1, MAPKAPK3, PLEKHG6, HILPDA, IFITM3, HSH2D, GSTM5, HNRNPDL, APBA2, HLCS, HMGXB3, WNT9A, TRAPPC1, PPP2R1A, SGF29, DACT1, JAK2, SYDE2, PDE1C, AMMECR1L, ZNF124, KRT13, ANKRD42, SALL3, IFIH1, TRABD2A, IQSEC1, EIF1AY, BAZ2B, ATP13A2, SMURF1, PLAAT3, PITPNC1, TMTC3, SLC2A4, CAMK2N1, PRKAR1B, ACTN4, TP63, SELE, GRAMD2A, ARHGAP22, ZNF697, ZYX, TRIP6, STAT5A, ANXA8, NUDT14, OCIAD2, PRORP, CIMAP1B, IFI27L2, SEMA7A, DENND1B, SASH1, LIMS2, DDI2, POPDC1, DLGAP4, PRADC1, NSUN3, IFT57, SPTBN4, ZNF467, GLIS3, SPATA2, POMK, NHS, CRYBA2, BAG1, ADGRG6, TPM2, HYCC1, FAF1, SYBU, STK17A, PLEKHA5, CALML6, B3GALNT2, POMT2, PM20D2, EPB41L4A, PARP9, EPG5, CCNJ, LTB4R, AIFM2, MEF2A, C12orf75, ETNK2, VWDE, NINJ1, IL12A, ADAM9, CLIC4, BCLAF3, KIF21B, SFXN3, ELF3, PI15, GATD1, CLEC11A, DTNBP1, ACAP1, ZNF3, PARP1, DEMA1, NDUFB7, RSBN1, SHC3, CASP4, KLF8, TMEM139, ABHD2, STX1B, DEK, SACK1A, GMIP, CAMSAP2, S100A3, TMPRSS13, PIP5KL1, ERGIC1, GPAT3, MST1, KLHL22, TNK1, HLA-F, CPA4, PPM1L, ALDH4A1, CYP27B1, SMYD2, SIN3A, RNF112, SDR16C5, FSAF1, ANKMY2, ZMAT3, TTLL7, METTL4, PDGFA, PRMT8, NRG2, NMRK1, SH2B3, CRTC2, CCNE1, S100A9, MAN2A2, AKAP12, PLEKHG3, CCDC112, CHCHD4, RCAN3, SUSD6, MZF1, CNN2, WDR1, CA12, CEP57L1, CCDC69, IGSF3, BID, DIXDC1, RAB6B, CRB2, CREB3L1, DCLK2, STX7, ATP1A2, CLDN15, APOE, APCDD1L, CTDSPL, SVIP, PODXL, ENOSF1, CACNA1H, ADAT2, SLC43A3, ZBTB5, ADRA2C, PTPRZ1, ARHGAP29, IL4R, GIPC1, SSR3, NME4, STAC, TRIM14, LRG1, BEND3, C1orf226, SDF2L1, TWIST2, NTNG1, MIER3, ZNF701, SLC25A38, IGHMBP2, ZNF841, PPP1R14C, NFIA, SPATA20, MT1F, INF2, HERC5, CRYBG3, RALY, F11R, CDHR1, DUSP4, EFNB1, NDST1, S100A16, STARD8, ERCC2, RASSF2, TXNRD3, GULP1, MPZL2, ZNF184, SLC30A4, TFRC, GIT2, RAB3B, B3GALT2, LYN, BNIP3, DOK5, IGF2BP2, EDN1, TGFA, SGPP2, C2CD4A, NPIPB4, ADTRP, TMEM217, TMEM198, DTYMK, GPCPD1, MVB12B, TMC4, BCL9L, SULT1B1, NIPAL1, RBBP8NL, GTF3C4, MSRA, TIGAR, PSMB9, ETFDH, MSX1, GCC1, TACSTD2, ZNF503, EHD4, GPC1, FZD2, CNTN3, MCM2, SLC33A2, ARHGAP20, MTMR9, MYNN, ZNF646, EGFL7, HECW2, NRSN2, MCOLN3, GOPC, RICTOR, DPY19L4, TDRP, EPHB6, UTP23, IPMK, IL18R1, CIP2A, HS1BP3, RIPK2, CHCHD6, ESYT1, LCA5, ACTMAP, NFKB1, PARP3, SLC1A3, CHD1, RIN3, NID1, BNC2, CYS1, ST3GAL1, EXD3, MNMIP1, GAP43, ZNF577, CPLANE2, IRX1, BLVRA, PIEZO1, FH, SGPP1, SAMD11, LOC122513141, HSD17B12, SLC22A3, KYNU, TPD52L2, ZNF589, OSBPL3, HYCC2, DMD, MYO1C, AMY2B, CENPK, SLC29A3, B3GALT1, FKBP3, FLOT1, NEDD9, TLCD4, ABCG1, ZSWIM3, LIF, CDH26, PFKFB4, LRRCC1, TMEM40, P4HA1, ACP2, PLCD4, SPC25, KNSTRN, RB1CC1, KCNJ5, MATN3, SRCAP, TMEM47, IL33, HDIP1, RNPEPL1, IL11, LDHA, CCN4, MMP9, ZNF230, IVL, SPAG4, SPATS2L, TMEM160, CHL1, SLC4A8, NCOR2, ACOT11, LDHD, RIMS1, ZNF845, RAB32, MRGPRF, PDE1A, CRB3, CAPG, CHLSN, GBP5, ARMCX4, PNPLA8, EHD2, PRKD1, PPP2R3B, ABCA13, KLKB1, TDO2, DCTN1, COMMD7, ITGB2, POLR1H, TMTC1, PLIN3, PABPC3, FOXE1, TMCO4, ENAH, HS3ST1, SESN2, CEP250, SHANK2, POU2F3, H2AZ1, SYNE2, LMNB2, PRICKLE2, NOXA1, PCNX1, ARPIN, ADAP2, TNK2, RBAK, HOXA5, PREP, NDP, FGFBP1, DSC3, CTNNB1, PDE10A, SSH3, FPR1, FOXP2, OSBP2, STX1A, CRIM1, PSG1, DEPDC1B, LGR4, HACD1, NOX4, TMEM171, TBL1X, CFAP299, TMEM238, SPMIP4, PCDHGA7, SLC16A1, RFXAP, SPRR1A, CARD16, PPP1R15B, TBX1, APBA1, CTBS, MAP7D3, PDE4A, LAX1, RUFY3, RNLS, DMAC2L, GPRASP1, RGS20, KLF6, ZCCHC8, CREG1, ARVCF, S100A6, NUMBL, TOX2, DENND4A, FES, VSIR, DAAM2, FAM149B1, CAPNS1, SERINC4, GABRB1, FAT2, PTTG1IP, EVI2A, MYL12B, H2BC26, OSBPL7, KIAA1755, RGS11, PABPC1, PEA15, PLEKHA7, PACC1, POLQ, TRIP10, MYPOP, ZFYVE21, AP1M2, E2F8, TMPRSS11D, SLC6A14, PSD, SHF, ADGRF4, FANCI, TSPAN5, TUBA1C, EFR3A, DLC1, ISOC1, ZNF512, PANX1, TMEM88, BTBD3, PCBP4, RNH1, FBXL2, NUFIP2, SGSH, PRDM8, ZDHHC2, JAK1, COQ4, TNFRSF21, CDH24, EEF1AKMT4, GEM, CAMK1, MOCS1, ASB6, NUP160, FGFR2, CNN1, CNN3, PAK1, CCDC93, NPHS1, ZC3H12C, LOC128125822, SLC8B1, B3GALNT1, TGFBI, TSEN15, RCC2, BRAF, NCAPH2, MYO3B, ZNF761, ATG9B, GLIPR1, SRPX2, RGS1, PTGFRN, CSTF2, FTL, UBR7, PSEN2, MEGF6, SCRN1, COPE, ARHGDIB, SLC13A5, NNMT, PKP2, LMNA, ZFYVE26, LMO7, SLC4A3, POLR3K, STXBP2, CCDC80, TMEM268, CUTA, SLC9A5, NOS1, DUSP14, TCIM, BMP6, CEP70, RACK1, ZNF292, ID1, RTN4, ZNF331, GABBR1, IRF5, MBD4, LDOC1, CORO6, FAM53C, MXRA7, QTRT2, LIN37, CORO1C, ISCA1, RPS6KL1, KATNBL1, CAVIN1, NCAN, BOC, SAE1, IGFBP6, PGBD5, ARSI, DDAH1, CBX6, DOP1B, SLC31A2, GLIS2, MRPL46, LIPT2, TMEM35A, MBOAT2, SEMA6C, JMJD6, HPCAL1, ASL, KRT5, RBM3, TRAF3, STAP2, GLRB, KMT5A, WNT10B, RAB3D, PLEC, APOBEC3C, ARHGAP42, GON7, CENPU, PTPRH, DYNLT1, NCAPG, CD101, TNRC6B, B9D1, BMPR1B, EMILIN2, COL18A1, CCBE1, ZBTB11, COPS6, PNMA2, TOM1L2, TFCP2L1, LDLRAP1, GMFB, THY1, UBE2D4, CDH2, MIEF2, NR4A3, PYGL, RPS6KA1, EPN3, MGAM, CLDN4, ERP29, RARB, IRAK4, PDE8A, MYZAP, RASGRP2, PDE3A, CCND2, NIPAL3, PLA2G5, FRMD6, DAPP1, LYVE1, CTNNAL1, EVA1B, SERPINB3, IRF2BP2, TM4SF1, CXCL10, ADORA2B, PCBD1, MAT2A, S100A14, NIPA1, BBX, PRXL2C, USP44, CH25H, NXN, PTCD1, ZNF706, PLEKHJ1, EVI5L, SRP9, GSTM2, GJB5, ZNF304, PRELID2, CGA, SAMD4A, DNAJB1, PRDM15, EPN1, CDS1, HSPB6, FAM161A, HEPHL1, HSBP1L1, SLC38A6, ANKLE1, SHLD1, ACBD7, SERPINA1, MAPK3, ZC3H10, RECQL4, PMVK, PTGES, NQO1, PPDPF, RALGAPA1, EVC, FASTKD1, IFITM2, SLC12A8, CDC14B, CES4A, TFAP4, SLC20A1, GABPB2, CYTH3, CASP9, NRM, SPDL1, WTIP, KIF12, PHLDB2, ACVRL1, LCMT2, TAF3, PIP4P2, ARL4C, LRP4, CITED2, TAP2, ABHD3, IFFO1, HLA-B, FAM228B, ZNF234, ENTPD1, MYO7A, RPL39L, USP2, KLK10, ST8SIA2
Column: jciinsight-8-154719-s048.xlsx-2730_DEG_at_t_18h_in_NHLF_CC-Unnamed_2
Caption: Supplemental table 1

Paper: PMC9977429 (part 3 of 6)
